Paper: PMC5216990
Source: Rummagene, which extracts columns of genes from supplementary tables. Genes are given as human symbols even where the study used another organism, and not in the table's order.

Column: oncotarget-07-47938.nxml--Gene_Symbol
Caption: is a key process correlated to tumor invasion and metastasis. Therefore, we examined whether EFEMP**1**  Differential expression of EMT-related genes after EFEMP1 RNA interferenceCDH2VIMCOL5A2DSC2EGFRFN1FOXC2ILKITGAVITGB1MAP1BMMP2MMP3PTK2PTP4A1SMAD2SNAIL2SPARCSTEAP1TMEFF1VCANCDH1CAV2FGFBP1KRT19KRT7MST1ROCLN
Genes (28): CAV2, CDH1, CDH2, COL5A2, DSC2, EGFR, FGFBP1, FN1, FOXC2, ILK, ITGAV, ITGB1, KRT19, KRT7, MAP1B, MMP2, MMP3, MST1R, OCLN, PTK2, PTP4A1, SMAD2, SNAI2, SPARC, STEAP1, TMEFF1, VCAN, VIM

Column: oncotarget-07-47938-s002.xls-microarray_data-GeneSymbol
Caption: differentially expressed genes of 1.5 fold change and P-values ≤ 0.05 (Figure 1A and **Supplementary Table S1**)
Genes (1030): A2ML1, ABCF3, ABHD17A, ACKR5, ACOT11, ACP4, ACP5, ACTB, ACTG1, ACTR3B, ACY1, ADA2, ADAD1, ADAM33, ADAMTS13, ADAMTS7, ADGRB1, ADGRF3, ADGRG1, ADGRG3, ADGRG5, ADGRL2, ADIPOR2, ADRB3, AGER, AGPAT3, AHCYL1, AHNAK2, AK8, AKAP9, AKR7L, AKT3, ALDH3B1, ALG3, ALOX12, ALOXE3, ALPG, ALPP, ALX3, AMD1, ANKDD1A, ANKRD17, ANKRD27, ANO9, ANTKMT, AP3M1, APBB1, APLN, APOA5, ARF1, ARHGAP9, ARHGEF12, ARHGEF15, ARL5A, ARMC2, ARMH3, ARPP19, ARRDC1, ARSD, ARSF, ARX, ASB4, ASCL5, ASIC2, ASPM, ATF4, ATF6B, ATN1, ATP5PB, ATXN3, AXL, B2M, B9D1, BAIAP2, BAK1, BAP1, BBS2, BBS9, BCAM, BCAS3, BCL2, BCL2L12, BCL7A, BCORL1, BECN1, BEST4, BET1L, BHLHA15, BICRA, BLOC1S1, BNIP3L, BORA, BPIFA3, BRCA1, BRD8, BTN2A2, BUB1, BYSL, C18orf54, C19orf25, C2, C20orf141, C3orf52, C6orf47, CABP4, CABP5, CACFD1, CACNA1B, CACNB3, CALHM1, CAPRIN1, CARD11, CARD19, CARMIL2, CASC3, CATSPER4, CCDC177, CCDC50, CCDC57, CCDC9, CCHCR1, CCL21, CCL24, CCN1, CCT7, CD177, CD300LB, CD6, CD79A, CD82, CD83, CD8B, CDC34, CDC42SE2, CDCA8, CDH12, CDH24, CDH7, CDKL3, CDKN1A, CDSN, CDX4, CEACAM19, CEMP1, CEND1, CENPE, CENPP, CEP295, CEP57, CERS2, CERS5, CFAP184, CFL2, CHAD, CHCHD10, CHCHD5, CHGA, CIAO2A, CIAO2B, CILK1, CKAP4, CLASRP, CLCN6, CLDN11, CLDN23, CLDN5, CLDN6, CLDN9, CLDND1, CLEC5A, CLPS, CMIP, CNOT6, COL27A1, COQ5, CORO2B, CORT, COX4I2, CPA4, CPLX3, CPNE6, CPSF4, CRABP2, CRB3, CREB3L1, CREB3L3, CREM, CRHR2, CRTC1, CRYBB2, CRYGA, CRYZ, CSDC2, CSN1S1, CT55, CTAGE1, CTAGE4, CXCR5, CYB561D1, CYB5R3, CYBA, CYP11B1, CYP26A1, CYP2A7, CYP3A43, CYP3A5, CZIB, D2HGDH, DAAM2, DAB1, DBF4B, DBP, DCAF10, DCT, DCTN2, DDN, DDX11, DDX23, DDX56, DEFB129, DENND2A, DHRS13, DHRS7B, DHX36, DLAT, DLGAP5, DNAH1, DNAJC1, DNAJC13, DNAJC4, DNAJC8, DNASE1L1, DNHD1, DNMT1, DNPEP, DPEP3, DPF2, DPH2, DPM2, DPT, DRD4, DST, DUSP3, DUSP4, DUSP9, DUX4, DYNC1LI2, ECT2, EDA2R, EDEM2, EFEMP1, EFNB3, EGFL8, EID1, EIF3L, EIF4G1, EIF6, EIPR1, ELAC1, ELAC2, ELAVL1, ELMOD3, ELN, ELOVL1, EMC1, EMC6, EMC9, EMILIN3, ENO1, ENOX2, EPB41L4B, EPG5, EPHA10, EPS15, ERAL1, ERCC2, ERCC6L2, ETV3, EVPL, EXOC3L2, EXOSC1, F13A1, FAM120C, FAM131C, FAM20C, FAM3B, FAM3C, FAM43B, FAM47C, FAM50A, FAM53B, FARSB, FBLN5, FBN3, FBRS, FBXL17, FBXO17, FBXO46, FBXW11, FBXW4, FCER1G, FCRLB, FEV, FFAR2, FGF3, FHIT, FIS1, FLOT1, FMC1, FMO1, FNBP1L, FNTA, FOXC1, FOXC2, FOXD1, FOXH1, FOXQ1, FOXS1, FPGS, FRAT2, FRMD1, FRMPD4, FTH1, FTL, FTSJ1, GAB2, GALNT10, GAPDH, GAS2L3, GATAD2A, GBA3, GCC1, GCN1, GFRA2, GGT1, GHSR, GIPR, GJB3, GLMP, GM2A, GNAS, GNG7, GOLGA7, GP1BA, GPD1, GPR143, GPR150, GPR42, GPR45, GPRIN1, GPX2, GPX7, GRIN1, GRIN2A, GRIN2D, GSN, GTF3C5, GTPBP2, GZMM, H1-0, H2AC21, H2AZ1, H3-3B, H6PD, HAND2, HAT1, HBQ1, HCN2, HDAC4, HES4, HGS, HGSNAT, HIC2, HIVEP3, HMGB1, HMGB2, HMGN1, HMGN2, HMOX2, HNF4A, HNRNPC, HNRNPL, HNRNPUL1, HOXA3, HPN, HRH2, HS2ST1, HSD17B10, HSD17B8, HSP90AA1, HSPB6, HSPB9, HYOU1, IARS1, IFI6, IFITM5, IFNL2, IFT22, IGF1R, IL12RB1, IL15RA, IL17A, IL9R, ILRUN, INO80E, INTS13, INTS14, IRAG1, IRAG2, IRAK2, IRX3, IRX4, IRX6, ISYNA1, ITGAM, ITGB1, ITIH1, ITPKC, JADE3, JAK3, JCHAIN, JOSD1, JUNB, KCNA10, KCND3, KCNE5, KCNH2, KCNH4, KCNJ10, KCNK15, KCNK3, KCNMB4, KCNQ3, KCTD2, KDM5C, KIAA0753, KIAA1191, KIAA2013, KIF16B, KIF3B, KIR2DL2, KIRREL1, KIZ, KLC2, KLF14, KLHDC9, KLHL12, KLHL18, KLHL28, KLK14, KLK3, KLK9, KLRG2, KMT5A, KNSTRN, KPNA6, KRAS, KRT31, KRT38, KRT4, KRT76, KRT81, KRTAP2-4, KRTAP3-1, KRTAP4-11, KRTAP4-12, KRTAP4-8, KRTAP6-3, LARP1, LBH, LCE1A, LCE1C, LCE1D, LCE3D, LCE3E, LCE4A, LDLR, LENG8, LEO1, LHB, LILRB4, LIME1, LMX1A, LOXL3, LRP10, LRRC14, LRRC15, LRRN2, LRRTM1, LSM14A, LTBP3, LTBP4, LY6G6F, LYNX1, LYZL2, LZTFL1, MACIR, MACROD1, MAMDC4, MAN2A2, MAP1A, MAP3K6, MAP6D1, MAPK8IP3, MAPKAPK3, MBNL2, MBOAT7, MCM6, MDGA1, MEA1, MED13L, MEF2B, MEF2D, MEFV, MEN1, MEX3D, MFNG, MFSD12, MFSD2A, MIA2, MICOS13, MIDN, MIEF1, MINK1, MLH1, MLLT1, MLLT6, MLXIPL, MMP1, MMRN2, MON1B, MOS, MPEG1, MPP3, MRGPRE, MRGPRF, MRO, MRPL34, MT3, MTA1, MTFR1, MTMR11, MTRF1L, MTRFR, MTSS2, MUC5B, MUC6, MUSK, MYADM, MYBPC2, MYBPC3, MYC, MYEOV, MYG1, MYL10, MYO1F, MYOG, MYOM1, N4BP1, N4BP2, NAAA, NAB2, NCALD, NCOA4, NCOA5, NDC80, NDOR1, NDUFA10, NDUFS7, NEK7, NELFCD, NEU4, NEUROG1, NF1, NFATC4, NFE2L2, NFS1, NFYB, NIBAN2, NIFK, NKX1-2, NKX2-8, NOC4L, NOL11, NPAS1, NPBWR1, NPC1L1, NR5A1, NRM, NSD1, NSD2, NSG2, NSUN4, NUDT8, NUF2, NUP214, NYX, OCM, OFD1, OLFML1, OLFML2B, OLFML3, OPA3, OR10P1, OR11A1, OR4X2, OR5L2, OR5V1, OR6K2, OR6Y1, OR8D1, OR8D2, OR8U1, ORMDL3, OSCAR, OSER1, OTUD6A, OTX1, P2RX3, PABIR1, PACRG, PACSIN2, PAICS, PALMD, PANX3, PARM1, PARP10, PAX9, PAXX, PBOV1, PCBD2, PCDHB13, PCGF2, PCLO, PCM1, PCMT1, PCMTD2, PDAP1, PDCD1, PDCD5, PDIA5, PDS5A, PDZD4, PEAR1, PELI2, PER1, PHETA2, PHF3, PHOX2A, PI4K2A, PIF1, PIGK, PIMREG, PIP4K2C, PIPOX, PKN2, PKP2, PLA2G10, PLA2G4D, PLA2G6, PLD3, PLPP6, PLPPR2, PLSCR1, POC1A, POLDIP3, POLE, POLR2A, POLR2C, POLR2J, POLRMT, POMZP3, POU5F1, PPAN, PPIA, PPIAL4A, PPM1D, PPP1CA, PPP1CC, PPP1R18, PPP1R1B, PPP2R2C, PPP3CA, PPP6R2, PRADC1, PRAF2, PRAME, PRB4, PRC1, PRELID1, PRKAR1B, PRKRIP1, PRNP, PROP1, PRR11, PRR29, PRR30, PRRC1, PRRG4, PRSS2, PRSS3, PRX, PSG2, PSG5, PSMF1, PTAFR, PTCD3, PTCH1, PTCRA, PTGR3, PTMA, PTMS, PTPRE, PXDN, PYCR2, PYGB, QRICH1, QTMAN, RAB43, RACGAP1, RACK1, RAD17, RALGDS, RAMAC, RAPGEF1, RASD2, RASGRP4, RAVER1, RBM10, RBM4B, RBMS2, RBPJ, RCOR1, RCOR2, RDM1, REEP1, RELA, RERE, RERG, RESF1, RFX5, RGP1, RGS5, RHBDL1, RHOF, RIPK2, RIPOR1, RNASE1, RNF121, RNF185, RNF24, RNF4, RNPEPL1, ROBO3, RORC, RPL10, RPL15, RPL18, RPL18A, RPL19, RPL3, RPL30, RPL37A, RPL39, RPL3L, RPL4, RPL41, RPL6, RPLP0, RPP21, RPS10, RPS12, RPS13, RPS2, RPS27, RPS6KA3, RSL1D1, RSL24D1, RTBDN, RTF2, RTN3, RUVBL1, RWDD3, S100A11, S1PR2, S1PR3, SAC3D1, SACK1H, SAP30L, SAPCD1, SART3, SAYSD1, SCAP, SCG3, SCGB1A1, SCGB3A2, SCN3B, SEC16B, SEC23IP, SEC62, SECTM1, SEMA3G, SEMA6B, SERF1B, SERF2, SERPINA6, SERPIND1, SETD5, SEZ6, SF3A2, SFRP2, SFXN4, SH2B2, SHC1, SHD, SIGIRR, SIN3A, SIRT2, SLC14A2, SLC16A4, SLC16A9, SLC17A7, SLC22A10, SLC25A28, SLC25A42, SLC25A47, SLC26A2, SLC34A3, SLC39A14, SLC43A1, SLCO3A1, SLFN5, SLITRK1, SLU7, SLX9, SMARCAD1, SMARCC2, SMR3A, SMYD4, SNAPC1, SNN, SNPH, SNRPC, SNRPF, SNU13, SNW1, SOWAHA, SOX21, SOX4, SPARC, SPATA2L, SPECC1L, SPG11, SPINK7, SPN, SPPL2B, SPRR1B, SPTBN4, SRC, SRP19, SRPX, SRRM2, SSBP3, ST8SIA2, STAU1, STK16, STUB1, STX16, SULT2A1, SUPT5H, SUSD2, SUSD6, SYN1, SYNE3, SYNGR1, SYT5, SYT9, SZRD1, TACC1, TACC2, TACR1, TACR2, TAGLN3, TALDO1, TAOK1, TAOK2, TARBP2, TAS2R4, TBATA, TBC1D1, TBC1D17, TBKBP1, TBL1X, TBL1XR1, TEAD1, TEAD3, TEKT5, TFF1, TH, THAP4, THRA, THRAP3, TIAM1, TIFA, TINCR, TIRAP, TLE4, TLE6, TMED9, TMEM151A, TMEM160, TMEM164, TMEM167A, TMEM170A, TMEM171, TMEM175, TMEM176A, TMEM230, TMEM234, TMEM38A, TMEM43, TMEM61, TMEM63B, TMEM95, TMLHE, TMUB1, TNF, TNFSF8, TNNI1, TNNT1, TNRC18, TNRC6B, TNS1, TNXB, TOMM20L, TOP3A, TOR2A, TP73, TPM3, TPR, TPSG1, TRAK1, TRAM2, TRAPPC9, TRIM10, TRIM25, TRIM27, TRIP12, TROAP, TRPC4, TRPV3, TSACC, TSLIG3A, TSLIG3C, TSPAN10, TSPAN6, TTBK1, TTC27, TTC9C, TTLL3, TUFT1, TYK2, TYROBP, TYW1, UBAC1, UBAP1, UBE2G2, UBE2K, UBE2N, UBE2O, UBR7, UBXN11, UCN2, UGT2A1, UHRF2, UNC93B1, UPB1, UPK2, UPK3B, UQCC1, UQCR11, UQCRC1, UQCRH, URM1, USF2, UTP20, UXS1, VAC14, VARS2, VAV2, VCY, VGLL2, VNN1, VPS9D1, VWF, WBP2, WFDC10B, WIPF2, WWC3, YIPF3, YWHAZ, ZAN, ZBTB22, ZBTB38, ZBTB7A, ZBTB8A, ZDHHC14, ZDHHC8, ZFTRAF1, ZG16, ZIM2, ZKSCAN1, ZNF12, ZNF157, ZNF22, ZNF395, ZNF416, ZNF418, ZNF526, ZNF579, ZNF587, ZNF646, ZNF71, ZNF75D, ZNF764, ZNF77, ZNF784, ZNRD2, ZNRF1, ZSCAN1
